Source: Rummagene, which extracts columns of genes from supplementary tables. Genes are given as human symbols even where the study used another organism, and not in the table's order.

Genes (35): C2orf81 COL5A3 COL8A1 COX4I1 CTH DNAJC27 ELK1 EN1 FERMT1 FOXD4L1 GRHL3 GRINA LACTB LZTS1 MFNG NLRX1 P3H2 PLB1 PPIF PRDM13 PRL PTGIS RAC2 RFC2 SCD SIGLEC15 SLC17A9 SLC25A11 SRPRB THBS4 TICAM1 TMOD1 UIMC1 VPS37B ZW10
Column: EMS117977-supplement-Supplementary_Data2.xlsx-6235_preselected_GeneSets-Unnamed_946
Caption: run the final BubbleMap analysis, we used a total of 24 selected gene sets (**Supplementary Data 2**)

Genes (34): ACBD5 ADAM2 ADSS1 AGBL4 BGLAP C1QTNF7 EFNA5 EREG EYA1 FMNL2 GK2 GSK3A HGS HYAL4 NAPA OSBPL7 PEG3 PPP1R3F PREP PSPN PTPRJ RAB11B RAB8A RASAL3 SEC24A SLC10A2 SLC30A1 SMAD1 TDP1 TMOD2 TRMT10C TUSC3 VDAC2 XPNPEP1
Column: EMS117977-supplement-Supplementary_Data2.xlsx-6235_preselected_GeneSets-Unnamed_947
Caption: run the final BubbleMap analysis, we used a total of 24 selected gene sets (**Supplementary Data 2**)

Genes (35): ANXA11 ASAH2 BRSK1 CACNG8 CAMK2A CDC50A DPP10 EMC2 EXOG FAM110A FGF19 FLT1 GHITM GTPBP4 HOXA1 HPX LDHB LEPROT MRPL38 MRPL43 MSX2 NFX1 OMG P2RX6 PDGFD PTN RGL1 SERPINB5 SLC25A32 SLC35H1 SMYD2 STAT5A TNFAIP2 TREML2 VTN
Column: EMS117977-supplement-Supplementary_Data2.xlsx-6235_preselected_GeneSets-Unnamed_948
Caption: run the final BubbleMap analysis, we used a total of 24 selected gene sets (**Supplementary Data 2**)

Genes (35): ADH1C AKR1C3 ANXA7 BECN1 CD101 CDKN1A CHUK CITED1 COASY CPVL CRYBA2 CYB561 DEGS1 F2R FECH GGA1 HOXA3 HOXD1 ID1 LRRC27 MBTPS2 MRPL49 MYO7B NFE2L1 NFIX NIP7 PRKAR1A RALYL RPTN RRM2 SLC25A19 SP4 SUPT6H TIPE1 XRCC2
Column: EMS117977-supplement-Supplementary_Data2.xlsx-6235_preselected_GeneSets-Unnamed_949
Caption: run the final BubbleMap analysis, we used a total of 24 selected gene sets (**Supplementary Data 2**)

Genes (35): ACSM5 AQP2 CA5A CASD1 CES3 CFAP263 CHRM1 CMTM3 COL13A1 COL17A1 CRH DVL3 EPOR GHDC GSG1 HIVEP2 HOMER2 HOXA4 INHBA IRF7 ITGA5 KCNH2 KLHL3 MAGEE1 MBD5 MC5R MICALL2 NPNT PLPBP PLPP4 POTEE PTPRG S100A1 TDRD3 TNFRSF21
Column: EMS117977-supplement-Supplementary_Data2.xlsx-6235_preselected_GeneSets-Unnamed_950
Caption: run the final BubbleMap analysis, we used a total of 24 selected gene sets (**Supplementary Data 2**)

Genes (33): ANXA13 BMP10 CHRNA10 DACT2 DAPK2 DISP3 EDC4 EIF2B2 ENKD1 GAR1 GAS6 HSD17B12 ID3 IFNAR1 KCNK18 MAL MANEA MTMR9 NANS PDLIM5 PRDM14 QDPR S100A10 SLC12A3 SLC17A6 TMEM150A TNFRSF8 TOMM20L TOMM34 TRPC5 VASN WDFY1 WDFY3
Column: EMS117977-supplement-Supplementary_Data2.xlsx-6235_preselected_GeneSets-Unnamed_951
Caption: run the final BubbleMap analysis, we used a total of 24 selected gene sets (**Supplementary Data 2**)

Genes (35): AHCYL2 AKAP10 AP3S1 BPHL CAP1 CCDC148 CD74 COX6C CSNK2A1 CYP1A1 FOXRED1 GLRX GOT2 H3C2 HMGN2 ITPRIPL1 NKX6-1 NTF4 PDZD11 PRDM10 PSAP PSMB3 RALGDS S100A11 SLC27A1 SORCS2 SP7 SRF TBK1 TCF7L1 TEC TNFAIP6 TNFRSF18 TNFRSF21 TNFSF12
Column: EMS117977-supplement-Supplementary_Data2.xlsx-6235_preselected_GeneSets-Unnamed_952
Caption: run the final BubbleMap analysis, we used a total of 24 selected gene sets (**Supplementary Data 2**)

Genes (34): AFAP1L2 AP2A2 CCT3 CDC37 CHRNB1 CLPP COL4A4 CYP51A1 DENND6A FBXL7 GAB2 GJA5 INSL6 IRF5 KCNJ2 KCNJ3 LGSN MATN3 MRPL4 MSTN NFIA NHERF1 NPC1 ODF2 PIK3CG PPARG PRXL2A S100A12 SP8 SUDS3 TBC1D17 TMEM147 TNFRSF8 TNFSF14
Column: EMS117977-supplement-Supplementary_Data2.xlsx-6235_preselected_GeneSets-Unnamed_953
Caption: run the final BubbleMap analysis, we used a total of 24 selected gene sets (**Supplementary Data 2**)

Genes (32): ACADL AGBL2 ANXA1 APC ATG9B CCL5 CMC1 COLEC12 COMMD1 CYP2C19 DESI1 GLRA2 H4C14 HOPX HOXA7 HOXC4 IMMP2L IVL LAMA3 MID1 MLEC MRPL11 NFIB PAFAH1B1 PCOLCE2 PHB1 PLOD2 PRAF2 S100A13 TBR1 TMEM17 TNFSF15
Column: EMS117977-supplement-Supplementary_Data2.xlsx-6235_preselected_GeneSets-Unnamed_954
Caption: run the final BubbleMap analysis, we used a total of 24 selected gene sets (**Supplementary Data 2**)

Genes (32): AXIN2 BLOC1S2 C8B CHMP2A CNTNAP1 CSRNP3 HOXA9 JUND LSM4 LYRM2 MAP3K3 MCEE MOG NEDD4L OSMR PLD6 PPP2R5B RRM1 S100A14 SETD6 SFRP2 SLC4A2 SLC6A14 SPRR2A SRP9 SYT5 TBXAS1 TLE5 TNFSF18 TRIL UGT1A1 ZNF804A
Column: EMS117977-supplement-Supplementary_Data2.xlsx-6235_preselected_GeneSets-Unnamed_955
Caption: run the final BubbleMap analysis, we used a total of 24 selected gene sets (**Supplementary Data 2**)

Genes (30): ADAMTS12 ATP5MG CCSER2 COX5A CREB5 CWC25 CYP26B1 DAB2 DNM1L ETFRF1 GADD45B GTPBP1 HOXD13 INO80B INSIG1 NPPB OLR1 PSMA7 RAC1 RUNX2 S100A16 SFRP2 SLC1A6 SLC35A4 SUZ12 TGOLN2 TMEM165 TMEM254 TNFSF4 ZNF276
Column: EMS117977-supplement-Supplementary_Data2.xlsx-6235_preselected_GeneSets-Unnamed_956
Caption: run the final BubbleMap analysis, we used a total of 24 selected gene sets (**Supplementary Data 2**)

Genes (31): ABCF3 ATP2B3 BCR BMP7 C9 CALM3 CDC25B CRHBP CYB5R2 DCX FAM174C FOXD3 HOXD12 IL5 LRFN4 MAN1C1 MAT1A MTMR2 NACAD P2RY2 PRKCZ PSMB7 S100A2 SECISBP2 SIRPA TACC2 TMEM184B TNFRSF19 TNFSF9 UQCR10 VEGFA
Column: EMS117977-supplement-Supplementary_Data2.xlsx-6235_preselected_GeneSets-Unnamed_957
Caption: run the final BubbleMap analysis, we used a total of 24 selected gene sets (**Supplementary Data 2**)

Genes (32): ARMC10 CSPG5 CTSB CXCL2 CYP2E1 EEF1D ENDOG EWSR1 HNRNPLL IL1RAPL1 MAG MYD88 NDUFC2 NUP160 PICALM PLCD4 POLR2G RASL11B RNF31 ROM1 S100A3 SLC13A3 THAP12 TIMM17A TNIP3 TPD52L1 TPM1 TRMT13 TUBB WBP1L YOD1 ZNF804A
Column: EMS117977-supplement-Supplementary_Data2.xlsx-6235_preselected_GeneSets-Unnamed_958
Caption: run the final BubbleMap analysis, we used a total of 24 selected gene sets (**Supplementary Data 2**)

Genes (31): ABCF2 CCL23 CD79B CRLF1 DHRS3 DNAJC24 EMC8 FSIP2 GPR55 HPCA IL1B INVS MAFF MED25 MOS MSI2 MX1 PLP2 RIMS1 S100A4 SERPINB2 SH2B3 SLC15A3 SLK SNX16 TH TMED4 TNN TOMM20 UBE2E3 VPS11
Column: EMS117977-supplement-Supplementary_Data2.xlsx-6235_preselected_GeneSets-Unnamed_959
Caption: run the final BubbleMap analysis, we used a total of 24 selected gene sets (**Supplementary Data 2**)

Genes (30): ACY1 AKAP6 CARD19 COL3A1 CRY1 DCHS2 ERF EXOC8 GNAQ HNRNPH1 HNRNPR KCNH2 KCNK2 MADD MARCHF10 NCAN NECAP1 NIPBL PNMA1 PPP2R5D PRKDC RAB24 S100A5 SLC11A2 SLC12A7 SYT6 TADA3 TNNT1 TTC36 WFDC3
Column: EMS117977-supplement-Supplementary_Data2.xlsx-6235_preselected_GeneSets-Unnamed_960
Caption: run the final BubbleMap analysis, we used a total of 24 selected gene sets (**Supplementary Data 2**)

Genes (31): ANO1 CALHM2 CCDC178 CCL16 CCL18 CD40 GRIN3A HMCN1 HOXB4 HSPB1 KCNK1 MRPL18 MYD88 NEURL1 PCIF1 RAB26 RPA1 S100A6 SCARB2 SLC1A2 SLC39A10 SRP54 TAS2R5 TGFB3 TPCN1 TTLL10 TUBB UCP2 VARS2 VPS50 ZRANB1
Column: EMS117977-supplement-Supplementary_Data2.xlsx-6235_preselected_GeneSets-Unnamed_961
Caption: run the final BubbleMap analysis, we used a total of 24 selected gene sets (**Supplementary Data 2**)

Genes (31): ACADSB CD74 CDA GRIN3A HOXB7 ICOS IDO1 KANK1 KIF7 KNDC1 LARS2 MOCS3 MYLIP NAP1L1 NDUFA1 NOL12 OPA1 PDCD10 PHGDH PNPT1 POFUT3 PYDC1 RCVRN S100A7 SERTAD4 SH3BGRL3 SLC12A4 TPD52L1 TPST1 WASF2 ZFAND3
Column: EMS117977-supplement-Supplementary_Data2.xlsx-6235_preselected_GeneSets-Unnamed_962
Caption: run the final BubbleMap analysis, we used a total of 24 selected gene sets (**Supplementary Data 2**)

Genes (30): ANXA2 BECN1 C17orf75 CAMK1D CLINT1 DMBT1 DMTN DTX1 ECM1 GNAO1 GRAMD1C GTPBP2 HOXB5 KCNMA1 MGLL PIGW PIWIL1 PPP2R3C PRDM16 PYGM REST S100A7A SLC2A9 TAOK2 TFB2M TGFB2 TMEM33 TRAF1 TRAPPC10 VSIG10
Column: EMS117977-supplement-Supplementary_Data2.xlsx-6235_preselected_GeneSets-Unnamed_963
Caption: run the final BubbleMap analysis, we used a total of 24 selected gene sets (**Supplementary Data 2**)

Genes (28): ANKMY2 BNIP2 CASP9 CFAP96 CTU1 F11R FDXR FGF23 FLT1 GNG12 ITGB3BP ITSN1 KCNAB1 MTCL1 NUP160 PDCD10 PLA2G2D PLAGL1 PLCG2 SCT SLC25A21 SP100 TBX21 TNFRSF21 TP63 TRNP1 UBC UNC80
Column: EMS117977-supplement-Supplementary_Data2.xlsx-6235_preselected_GeneSets-Unnamed_964
Caption: run the final BubbleMap analysis, we used a total of 24 selected gene sets (**Supplementary Data 2**)

Genes (30): ACP3 ARFIP2 ATP5MGL CABP1 CCL7 CLDN10 CREB3 CUL3 GLI4 GMFB HSP90AA1 IMMP1L MATN1 NCF4 NLRX1 PDXK PLA2G6 RTN4IP1 S100A4 S100A8 SCAP SPATA2L STAC2 STATH STK4 SUSD2 THBS1 TREM1 WDFY1 WLS
Column: EMS117977-supplement-Supplementary_Data2.xlsx-6235_preselected_GeneSets-Unnamed_965
Caption: run the final BubbleMap analysis, we used a total of 24 selected gene sets (**Supplementary Data 2**)

Genes (29): ACOT2 CDK5R2 CGA DENND6A EN1 EPC1 EPN2 GJD4 GORASP1 HPDL LETM2 MAPK11 MITF MMP3 NCDN PACRG PPP1R14B PSMB1 REG1A RHNO1 RNF44 RSPO1 S100A9 SLC4A2 TAFA4 TGIF1 TREML4 TRERF1 UCHL1
Column: EMS117977-supplement-Supplementary_Data2.xlsx-6235_preselected_GeneSets-Unnamed_966
Caption: run the final BubbleMap analysis, we used a total of 24 selected gene sets (**Supplementary Data 2**)

Genes (29): ARFIP1 ASIC1 ATP5MF CD40LG CES4A COL13A1 DLX4 GPRC5C H3C12 IL9 KCTD15 KCTD20 LDLRAD3 MAP4 MLIP MTHFD2 NEO1 NR4A2 PCYOX1 PDGFRB RBM18 S100B SLC25A6 SLC26A11 SON TMEM25 UBE2D3 WDR81 ZNF710
Column: EMS117977-supplement-Supplementary_Data2.xlsx-6235_preselected_GeneSets-Unnamed_967
Caption: run the final BubbleMap analysis, we used a total of 24 selected gene sets (**Supplementary Data 2**)

Genes (30): AHNAK ALDH1B1 ATP2A1 BRCC3 CCL5 DRD2 EFHD1 FERD3L FPGS KDM1A MAP4K4 NCLN NT5DC3 PDGFRB PEX13 PRDM8 PVALB RELB RND2 RUNX2 S100G SDR39U1 SEC13 SLC11A2 SLC12A4 SLC6A5 SSPN TAPBP TAX1BP1 TRIM16
Column: EMS117977-supplement-Supplementary_Data2.xlsx-6235_preselected_GeneSets-Unnamed_968
Caption: run the final BubbleMap analysis, we used a total of 24 selected gene sets (**Supplementary Data 2**)

Genes (31): ACTR3 ATG16L1 CDH13 CDKN1A CFH DCAF5 GABRB2 GET3 GLIPR1 IFT46 ITPRIPL1 LRCH1 MACROD2 NOG PKN1 PLPP4 PTPN2 PYM1 RAB11FIP5 S100P SLC12A5 SLC25A52 SLC5A12 STAG2 TIAL1 TLR7 TRIP10 UBXN10 VEGFA ZNF841 ZNRD2
Column: EMS117977-supplement-Supplementary_Data2.xlsx-6235_preselected_GeneSets-Unnamed_969
Caption: run the final BubbleMap analysis, we used a total of 24 selected gene sets (**Supplementary Data 2**)

Genes (30): ABHD17B CATSPER2 CDH2 CDX1 COX7C CUL1 DPYSL5 EDEM2 EIF2AK2 FZD2 GABRP HMGA2 LRRFIP1 MECP2 MIEF2 NDUFAF6 NEFH OSBPL7 PSMD4 RAC1 RHOH S100Z SEC31A SH2D1A SIN3A SUMF1 TFB1M TM2D1 TRPM2 USF1
Column: EMS117977-supplement-Supplementary_Data2.xlsx-6235_preselected_GeneSets-Unnamed_970
Caption: run the final BubbleMap analysis, we used a total of 24 selected gene sets (**Supplementary Data 2**)

Genes (30): AQP9 ATP2B1 CASP8 CDX2 CHRNA6 COQ7 COX6A1 CRH CXCR5 DNAJC14 EPGN FBH1 FOSB GPATCH2 GRM3 HPS5 MDGA1 MTM1 NTHL1 RGS14 SCUBE1 SLC38A6 SNRPB SPTLC3 SRC STAG1 TRPS1 TSPOAP1 VPS41 YPEL5
Column: EMS117977-supplement-Supplementary_Data2.xlsx-6235_preselected_GeneSets-Unnamed_971
Caption: run the final BubbleMap analysis, we used a total of 24 selected gene sets (**Supplementary Data 2**)

Genes (31): CCL20 CHSY1 DPYSL2 H3C6 HDLBP KCNJ5 LRCH4 MAG MAP1LC3B MAP4K2 MSRB1 MYH1 MYO18A NAXE PLCG2 PRMT2IP REC8 REEP2 S100A8 SCUBE2 SDHA SLC22A9 SMURF1 SNRPA1 SRPX TBX15 TMEM150A TSLP UQCRB UTY ZFYVE9
Column: EMS117977-supplement-Supplementary_Data2.xlsx-6235_preselected_GeneSets-Unnamed_972
Caption: run the final BubbleMap analysis, we used a total of 24 selected gene sets (**Supplementary Data 2**)

Genes (29): ANXA4 B3GALT6 BAG2 CETN2 CHDH COL1A1 COL4A1 COX15 EIF2AK4 ERCC1 ESCO1 HPS3 IL4 KIF1B KIF5B MAP4K1 MLST8 MPEG1 NETO1 NEU4 NIF3L1 PEX19 POLR3C SAMM50 SCUBE3 SLC25A19 TFF3 TSPAN33 TUBGCP4
Column: EMS117977-supplement-Supplementary_Data2.xlsx-6235_preselected_GeneSets-Unnamed_973
Caption: run the final BubbleMap analysis, we used a total of 24 selected gene sets (**Supplementary Data 2**)

Genes (28): ACAN AKAP6 ALKAL2 AMBP ATP1B2 CCDC85B CCL7 CLMB CNPY3 DCAF17 GDPD2 GUCY2C INIP KDM6A MCL1 MUC5AC NARS1 NDUFB8 PPP1R3B RREB1 SFRP1 SLCO1C1 TBX1 TICAM1 TMEM240 TPRKB TSPAN9 ZRANB1
Column: EMS117977-supplement-Supplementary_Data2.xlsx-6235_preselected_GeneSets-Unnamed_974
Caption: run the final BubbleMap analysis, we used a total of 24 selected gene sets (**Supplementary Data 2**)

Genes (29): AP1B1 AP3B2 ARVCF ASB2 B3GALT4 CERS4 CHMP3 CRNKL1 DOP1A ELK3 GABRG3 HSDL2 IL1B KLKB1 METTL5 MFNG NR6A1 PHF20L1 PRKCZ RASL11B RCVRN SAR1B SFRP2 SLC16A12 SYP TAP1 TM2D1 TSPOAP1 UBE2D2
Column: EMS117977-supplement-Supplementary_Data2.xlsx-6235_preselected_GeneSets-Unnamed_975
Caption: run the final BubbleMap analysis, we used a total of 24 selected gene sets (**Supplementary Data 2**)

Genes (30): ARPC5 CD40 CHEK2 COPS3 DEFB1 FTH1 HMOX1 MECP2 MINAR1 MRPL12 MYO1C NPY5R NR2F2 NTRK1 NTSR2 PPP1R9B PTPRH RIMS1 RTN3 S100A9 SDHC SFRP4 TARS2 TERB1 TGFB1 TIMM50 TKFC TRIAP1 TSPYL5 XAF1
Column: EMS117977-supplement-Supplementary_Data2.xlsx-6235_preselected_GeneSets-Unnamed_976
Caption: run the final BubbleMap analysis, we used a total of 24 selected gene sets (**Supplementary Data 2**)

Genes (29): AKAP12 ARHGDIA ASPHD1 ATP1B4 BIRC3 CAMK2N2 DNAH1 E2F1 ENTR1 EPHB2 ERBB4 F2RL1 FADD HLA-DRB5 IGFBP4 ILK LLGL2 NMNAT3 PAFAH1B1 PPP2R3C RBM15 SATB2 SERPING1 SFRP5 SLC27A2 SPEG TTC39B WFDC3 XCR1
Column: EMS117977-supplement-Supplementary_Data2.xlsx-6235_preselected_GeneSets-Unnamed_977
Caption: run the final BubbleMap analysis, we used a total of 24 selected gene sets (**Supplementary Data 2**)

Genes (30): ABCA12 ACSS1 ATP1B2 CAV3 CCR2 COG1 COL11A2 CXCL1 DNMT3A GRIK2 JADE1 NTSR1 PDLIM3 POFUT4 PROX1 PSMA1 RALGPS1 RASAL1 SH3BGRL2 SHH SLC25A30 SLC4A4 SPG21 SPN SUSD1 TCF21 TM2D3 TM6SF1 TTN TXNDC8
Column: EMS117977-supplement-Supplementary_Data2.xlsx-6235_preselected_GeneSets-Unnamed_978
Caption: run the final BubbleMap analysis, we used a total of 24 selected gene sets (**Supplementary Data 2**)

Genes (30): ACAA2 CA2 CHRNA5 CIB4 COL11A1 DMD GAS6 IFITM2 IFT140 IGL KCNQ5 MAP3K8 MEX3D MNDA MYL6B NDUFB4 PLA2G4B POSTN PPP1R16B SFTPD SLC8A3 SPON2 SSTR3 ST6GALNAC5 STT3B TCHH TTYH3 VAMP8 WLS ZC3HAV1
Column: EMS117977-supplement-Supplementary_Data2.xlsx-6235_preselected_GeneSets-Unnamed_979
Caption: run the final BubbleMap analysis, we used a total of 24 selected gene sets (**Supplementary Data 2**)

Genes (29): AIF1L CATSPERD DOCK11 GNAZ HLA-DPA1 HLA-DRB1 HOXA4 HTR2A IRS4 ITLN1 LHX2 MAPK13 MED4 MEX3B MICOS13 MRPL39 NCF2 NPC2 PREB PTPN21 TAP1 TBC1D23 TCHHL1 TMEM160 TNIP3 TPCN1 TUBB6 UHMK1 WASF2
Column: EMS117977-supplement-Supplementary_Data2.xlsx-6235_preselected_GeneSets-Unnamed_980
Caption: run the final BubbleMap analysis, we used a total of 24 selected gene sets (**Supplementary Data 2**)

Genes (30): ABL2 ARL11 ATP11C CCNT1 CDX1 CFAP90 CRIPTO CX3CR1 DRG1 FURIN H4C4 HACD3 HAUS7 HTR2C LHX3 MCM8 MRPL36 MRPL51 NDRG4 NDUFA13 NEUROD2 PTPRN2 RYR3 SPHK1 STAT5A SUSD6 SYT7 TWIST1 UCN VCPKMT
Column: EMS117977-supplement-Supplementary_Data2.xlsx-6235_preselected_GeneSets-Unnamed_981
Caption: run the final BubbleMap analysis, we used a total of 24 selected gene sets (**Supplementary Data 2**)

Genes (29): AQP1 C1QTNF5 CLDN5 DDB2 DRAM1 ELK4 HAUS3 HLA-A HNRNPK IGF2BP1 KRT1 LGALS9 LMNA MAPK3 MIA3 NR2F1 RARRES2 RESP18 ROR1 RSPH9 SLC22A4 SLC9A1 STMN2 TGFA TLR10 TTC36 UBASH3B UBE2K UVRAG
Column: EMS117977-supplement-Supplementary_Data2.xlsx-6235_preselected_GeneSets-Unnamed_982
Caption: run the final BubbleMap analysis, we used a total of 24 selected gene sets (**Supplementary Data 2**)

Genes (30): ADAM17 AGO1 ATP5PB BFAR CCDC80 CD226 CENPE CMIP CSK DAB2 DHCR24 GATC HDAC2 HES1 HIP1 HOPX INS MRPL33 PARP1 RIOK1 SACK1G SLC4A4 STPG4 STRN TGFB1 TRMT1 UBA2 UBE2E2 VTCN1 ZBBX
Column: EMS117977-supplement-Supplementary_Data2.xlsx-6235_preselected_GeneSets-Unnamed_983
Caption: run the final BubbleMap analysis, we used a total of 24 selected gene sets (**Supplementary Data 2**)

Genes (27): ARPC2 ATP1B2 CAV3 CLASP2 CLEC2B DNASE1L3 E2F6 FBXO2 GGT7 HERC1 IL17A KLF5 MRPL12 MYOM2 NRXN1 P2RX1 PRODH RGS16 RNF38 RNGTT SCIN SFXN1 SIAE SIK1 SLCO5A1 TGFB2 ZNF768
Column: EMS117977-supplement-Supplementary_Data2.xlsx-6235_preselected_GeneSets-Unnamed_984
Caption: run the final BubbleMap analysis, we used a total of 24 selected gene sets (**Supplementary Data 2**)

Genes (30): ABCC2 ANKRD17 APBB1 AQP3 B3GNT7 CHRDL1 COQ7 DEFB123 FANCL HOOK1 IQSEC1 KLF8 MATK MMD2 NECTIN2 NMI OAT PDZRN3 RASA1 RRP15 SEMA7A SPNS2 ST3GAL4 TGFB3 TUBB3 UGP2 USP35 VMP1 VSIG2 VSX2
Column: EMS117977-supplement-Supplementary_Data2.xlsx-6235_preselected_GeneSets-Unnamed_985
Caption: run the final BubbleMap analysis, we used a total of 24 selected gene sets (**Supplementary Data 2**)

Genes (30): ACTR2 ANKRD28 AQP4 ARHGEF39 ASCL2 ASPRV1 ATP5MC2 CAMK2A CERS6 CLEC4D CYP2F1 EIF4E GNA13 GNL3L HERC2 HRK IGF2BP3 IRX2 LRFN2 MC4R PLA2G3 PTCHD1 PTPN1 RESF1 SH3GL2 SHANK1 SRR TAF7L THPO UTF1
Column: EMS117977-supplement-Supplementary_Data2.xlsx-6235_preselected_GeneSets-Unnamed_986
Caption: run the final BubbleMap analysis, we used a total of 24 selected gene sets (**Supplementary Data 2**)

Genes (30): ANXA13 BLZF1 CACTIN CAMKK1 CDH12 COPA CUEDC2 DLC1 DNAAF19 DPF3 GC GLRX3 HM13 HYOU1 ILRUN MPO NOL6 PAX3 PEA15 PPIA PRELID3B PRKACA REST RHBDF1 SLC30A4 SRSF6 SYT6 TIA1 TNF VCAM1
Column: EMS117977-supplement-Supplementary_Data2.xlsx-6235_preselected_GeneSets-Unnamed_987
Caption: run the final BubbleMap analysis, we used a total of 24 selected gene sets (**Supplementary Data 2**)

Genes (30): ATP1B1 C9orf85 CACNA1D CPEB4 CPED1 DCDC2 DCXR DNAJC14 EXTL2 GDAP1 GDPD1 GRAP2 HAT1 HOOK1 INO80D KDR LXN NOAZFP OTC PIH1D2 PIP4K2B RLIM TIMCC TMEM140 TMT1B TNFSF10 TYR VIPR1 WDR53 ZC2HC1C
Column: EMS117977-supplement-Supplementary_Data2.xlsx-6235_preselected_GeneSets-Unnamed_988
Caption: run the final BubbleMap analysis, we used a total of 24 selected gene sets (**Supplementary Data 2**)

Genes (28): ACTR6 CD207 CSF1 DCAF4 DHRS3 DYNLL1 ELOVL4 EPHA2 GLIPR2 ITGB3BP MAT2B NDUFA6 NTRK2 NUAK2 PLXDC2 PPP2R3A RAD51AP1 RASA4 SGCD SIGMAR1 SRSF7 STRBP TLE5 TNFSF11 TPCN1 TRIL VMA21 VSIG10
Column: EMS117977-supplement-Supplementary_Data2.xlsx-6235_preselected_GeneSets-Unnamed_989
Caption: run the final BubbleMap analysis, we used a total of 24 selected gene sets (**Supplementary Data 2**)

Genes (30): ABCA5 ATP5F1A BDNF CTSD EP300 ETS1 FBXO41 GAD2 H3C4 HSD17B4 IRAG2 ITGA7 LACC1 LRFN4 MAP3K10 MAPKAPK2 MFAP4 MLF2 NOG ORMDL3 PGAP6 RAD23A RAMP2 RGS8 RIGI SHH SLAMF8 TIMM10B TNFSF12 VWA3A
Column: EMS117977-supplement-Supplementary_Data2.xlsx-6235_preselected_GeneSets-Unnamed_990
Caption: run the final BubbleMap analysis, we used a total of 24 selected gene sets (**Supplementary Data 2**)

Genes (30): ADAM12 ADCY1 AP3B2 ARF6 ASB9 CCDC43 CORT CROT CYP4F2 EGR4 FASN HGF IL12B IRF2 LAD1 MPP3 MSI1 NPC1 PIF1 PLCG2 RIT1 RUNX3 SRSF6 SYNRG TNFSF13 TREM2 TSEN15 UQCRH VAC14 VWA3B
Column: EMS117977-supplement-Supplementary_Data2.xlsx-6235_preselected_GeneSets-Unnamed_991
Caption: run the final BubbleMap analysis, we used a total of 24 selected gene sets (**Supplementary Data 2**)

Genes (29): ACSL3 AP2M1 BCHE CCDC142 CDC42EP3 COPG1 GADD45A GRK5 HCK KCNK6 KLRD1 MDM2 NDUFA5 PARK7 PIGW REEP4 RIC3 RIDA RUVBL1 SEH1L SLC25A1 SLC30A7 STAC STK11 TNFSF13B USP5 VEGFD WDFY3 ZC2HC1C
Column: EMS117977-supplement-Supplementary_Data2.xlsx-6235_preselected_GeneSets-Unnamed_992
Caption: run the final BubbleMap analysis, we used a total of 24 selected gene sets (**Supplementary Data 2**)

Genes (30): C8A CHCHD7 CHST7 CREBL2 ETFDH FDX1 GRPEL1 HTR3D IFNA13 LOXL2 LOXL3 MAPK14 MARCHF3 MIER1 MMADHC MRPS2 NOL8 PIF1 PLOD2 PTAFR PZP RAB25 SFSWAP SLC27A4 SPP2 TCF12 TIAM1 TNFSF14 WDFY4 ZPR1
Column: EMS117977-supplement-Supplementary_Data2.xlsx-6235_preselected_GeneSets-Unnamed_993
Caption: run the final BubbleMap analysis, we used a total of 24 selected gene sets (**Supplementary Data 2**)

Genes (30): ACOT7 ADGRE2 ATAD2 C5 CASP9 CCZ1 CRYBG2 EMX1 GABRB1 GAR1 GPER1 KCNJ16 KPNB1 LRRC8A M1AP MAP4K1 PCGF1 PDRG1 PTPN7 PYCR1 RBM8A SERPINH1 SOSTDC1 SOX12 SPI1 SRMS STK11 TNFSF15 TNK2 WDR86
Column: EMS117977-supplement-Supplementary_Data2.xlsx-6235_preselected_GeneSets-Unnamed_994
Caption: run the final BubbleMap analysis, we used a total of 24 selected gene sets (**Supplementary Data 2**)

Genes (28): AP3B1 AQP1 BMP7 CASP12 CCNB1 CHST8 CPNE8 DIAPH2 ELANE FAM110D GNG11 MACROH2A1 MCM2 MICOS10 MMEL1 NDUFA11 PPARG RBX1 RGS9 RPL5 SEC31B SERPINE1 SOSTDC1 SPSB4 TBC1D8B TMEM150A TMEM41B TNFSF18
Column: EMS117977-supplement-Supplementary_Data2.xlsx-6235_preselected_GeneSets-Unnamed_995
Caption: run the final BubbleMap analysis, we used a total of 24 selected gene sets (**Supplementary Data 2**)

Genes (29): ABCA2 ALCAM CA12 CD24 CD6 CD8A DNAJC9 ECH1 FBL FGD2 H2AX H2AZ1 JAG1 KCNC2 MSANTD2 MTCH2 MYO5B NRXN1 PIK3R1 RIF1 RIPOR2 SCN4B SLC25A4 SLCO2B1 SSTR1 TCTN3 TNFSF4 USP3 ZBTB33
Column: EMS117977-supplement-Supplementary_Data2.xlsx-6235_preselected_GeneSets-Unnamed_996
Caption: run the final BubbleMap analysis, we used a total of 24 selected gene sets (**Supplementary Data 2**)

Genes (30): C8orf44-SGK3 CCDC160 CHRNA3 DUSP2 FAM114A2 GATA3 GSE1 LAP3 LY6D MLXIPL PLRG1 PRKCG PTPN6 PUS7 RAB5B RAG1 RAPGEF3 RARA RGS4 SCAF4 SCN9A SNTG1 TBC1D9 TNFSF8 USP2 VLDLR WDR81 WLS XPA ZNF16
Column: EMS117977-supplement-Supplementary_Data2.xlsx-6235_preselected_GeneSets-Unnamed_997
Caption: run the final BubbleMap analysis, we used a total of 24 selected gene sets (**Supplementary Data 2**)

Genes (29): ABCD1 ACSL4 ANTXR1 CCR7 CD34 CSRP2 CXCL2 DIXDC1 EIF4G1 GBP5 KLF17 LAMTOR2 LYG2 MSTO1 NIPSNAP1 OR2A4 POGZ PRR5L RAPGEF4 RASL10A S100A1 SAMD1 SDF2L1 SIRAL2 SNAP23 TNFSF9 TP53BP1 VTN WNT11
Column: EMS117977-supplement-Supplementary_Data2.xlsx-6235_preselected_GeneSets-Unnamed_998
Caption: run the final BubbleMap analysis, we used a total of 24 selected gene sets (**Supplementary Data 2**)

Genes (29): ACVR2B CFAP299 FASN FERMT3 GIGYF2 GMPR HSPA1A IGF1 INHBE KCNAB3 LRP3 LRRC23 MRPL42 MT3 NDUFV1 PITX2 RNF149 SESTD1 SLC11A1 SLC25A5 SP100 TCTN2 TOLLIP TOM1L1 TPO USP5 VPS26A WNT8B ZNF184
Column: EMS117977-supplement-Supplementary_Data2.xlsx-6235_preselected_GeneSets-Unnamed_999
Caption: run the final BubbleMap analysis, we used a total of 24 selected gene sets (**Supplementary Data 2**)

Genes (28): ACVR1 AP2B1 ATP5IF1 C1QBP CD19 CD55 COQ9 DNM3 EVL HERC4 IKZF2 ITGB1 KCNIP2 LGALS9 LRRC56 MOB4 OPN1MW PABPC1 PACC1 PTP4A1 S100A2 SDCBP SHOX2 SLC12A6 TNFAIP3 VEGFA XCR1 ZNF217
Column: EMS117977-supplement-Supplementary_Data2.xlsx-6235_preselected_GeneSets-Unnamed_1000
Caption: run the final BubbleMap analysis, we used a total of 24 selected gene sets (**Supplementary Data 2**)

Genes (30): ADRA2A ATF3 ATXN7L2 BCAS2 DAB2IP DPPA4 EGF ELMOD2 ERBB2 FLOT1 GLRA3 IKZF3 IMMP2L MALL NDUFB10 PFN2 PITX2 POLR1C PROM1 PTPRR RBCK1 RUVBL2 SAMD4B SARM1 TAS1R1 TIMM44 TSEN54 VCAM1 VEGFB YPEL4
Column: EMS117977-supplement-Supplementary_Data2.xlsx-6235_preselected_GeneSets-Unnamed_1001
Caption: run the final BubbleMap analysis, we used a total of 24 selected gene sets (**Supplementary Data 2**)

Genes (29): B3GNT5 BTBD7 DSC2 GABBR1 GPER1 HLA-DQA1 HMBS KCNA4 PLIN3 POR PPP2R2B PSME3 PTPN6 RARG RGMB SGCD SLC17A5 SNX21 SPG7 SPP1 STOM TGFBR2 TMEM191B TWIST1 USE1 VEGFC VWA5A XKRX ZBTB32
Column: EMS117977-supplement-Supplementary_Data2.xlsx-6235_preselected_GeneSets-Unnamed_1002
Caption: run the final BubbleMap analysis, we used a total of 24 selected gene sets (**Supplementary Data 2**)

Genes (26): AQP1 ART1 BDKRB2 COL2A1 DEFA3 EFNB3 FA2H FES FSCN1 GNE GTF2F2 LOXL2 MED12 MED8 MYOG PKD1L1 PLCG1 PRKACB PRMT2IP PSMC6 RARG TMEM70 TMEM86B TRIM15 VWC2 ZBTB46
Column: EMS117977-supplement-Supplementary_Data2.xlsx-6235_preselected_GeneSets-Unnamed_1003
Caption: run the final BubbleMap analysis, we used a total of 24 selected gene sets (**Supplementary Data 2**)

Genes (28): CALCOCO2 CCL8 EGFL7 EMSY GOPC GPR26 HGSNAT KCNJ13 LBR LDHA LGMN MRPS11 NIFK NMB NME8 NRROS NUP62CL P2RX7 PRICKLE2 PSMB8 SREK1 TCF3 TRIP6 UBAP2 VCF1 VWC2L ZBTB48 ZC3H12D
Column: EMS117977-supplement-Supplementary_Data2.xlsx-6235_preselected_GeneSets-Unnamed_1004
Caption: run the final BubbleMap analysis, we used a total of 24 selected gene sets (**Supplementary Data 2**)

Genes (30): ACSL3 AGTR1 CA4 DRD1 EEIG2 EFNB1 GPX1 GSTA3 HOXB6 HTR1A KASH5 KCTD8 LAPTM4B LCP2 LDHA MRPL19 MTHFD2 MYCBP NEB PCDHB16 PMCH PNPO POLR2C REXO2 TCTN2 TOMM20 TRAT1 WDR72 WFIKKN1 ZDBF2
Column: EMS117977-supplement-Supplementary_Data2.xlsx-6235_preselected_GeneSets-Unnamed_1005
Caption: run the final BubbleMap analysis, we used a total of 24 selected gene sets (**Supplementary Data 2**)

Genes (29): AMD1 CD160 CLDN15 COXFA4 DEFB113 F10 FPGS GFI1 GMPPB GOLGA7 KCND1 KIF3B KIFC1 MOSPD3 NCAN NCOA4 NKX2-8 NR2F2 PIGQ PRDM8 RPRM SAMD12 SLC75A1 SMAD3 STN1 STRN3 TMEM39B TNFRSF10B WFIKKN2
Column: EMS117977-supplement-Supplementary_Data2.xlsx-6235_preselected_GeneSets-Unnamed_1006
Caption: run the final BubbleMap analysis, we used a total of 24 selected gene sets (**Supplementary Data 2**)

Genes (29): ADRA1B ANGPTL3 ANKRD23 CCDC148 CRISP1 CTSF DAP3 DOK7 EDNRA EFNB2 GRIA3 HSD11B1L IFNGR1 KCNQ1 KDELR3 KLK5 MRPL50 NHERF2 NPR3 NRBF2 P4HA2 PSME3IP1 SEC61A1 SSBP4 TMEM102 TOMM22 UROD WIF1 ZNF521
Column: EMS117977-supplement-Supplementary_Data2.xlsx-6235_preselected_GeneSets-Unnamed_1007
Caption: run the final BubbleMap analysis, we used a total of 24 selected gene sets (**Supplementary Data 2**)

Genes (29): ACYP2 ADSS2 ARK2N BBC3 CD302 CSK CYP26A1 FGF11 GCN1 HACD4 IGDCC4 ITPR2 MEFV NECTIN3 OASL PNPLA8 PSMD5 PTPRO RBM42 SDS SERPINI1 SIRT7 SLC24A3 TAPBP TLN1 TNFRSF21 UST VAMP1 WNT1
Column: EMS117977-supplement-Supplementary_Data2.xlsx-6235_preselected_GeneSets-Unnamed_1008
Caption: run the final BubbleMap analysis, we used a total of 24 selected gene sets (**Supplementary Data 2**)

Genes (29): ACAN ADORA2B CD2BP2 DLG1 HAGH HMGB2 IGLL1 INPP5A KDM6A LLPH MINK1 MOCOS NAV3 NINJ1 NR3C1 PIM1 PMPCB PPP1R15A PRR30 PRR5L PTEN RBMS1 SHROOM4 SLC9A9 THBS1 TMSB15A TONSL WNT10A YBX1
Column: EMS117977-supplement-Supplementary_Data2.xlsx-6235_preselected_GeneSets-Unnamed_1009
Caption: run the final BubbleMap analysis, we used a total of 24 selected gene sets (**Supplementary Data 2**)

Genes (29): ARF3 ATL1 BRME1 CHI3L1 CIITA CMTM1 CYP11A1 DUOX1 FAT2 FCER1A GCG GRIN2B KIZ LYN ME2 NDUFB5 NF2 NFATC2 NT5E PAK1IP1 POLR2H RAB11FIP2 RHOD SHISA9 SRSF3 TEC TPM2 TUBB4A WNT10B
Column: EMS117977-supplement-Supplementary_Data2.xlsx-6235_preselected_GeneSets-Unnamed_1010
Caption: run the final BubbleMap analysis, we used a total of 24 selected gene sets (**Supplementary Data 2**)

Genes (29): ADAM10 AHNAK ANXA3 ARHGAP4 ARID5B ATAD5 DRAM2 FXN GZMB HCFC1R1 HIF1A JPT1 KMO LY96 MAPK8IP2 PDE11A PFDN2 POLR2F PPP1R1B PPRC1 RWDD1 SLC25A2 SLC28A1 SNN SRSF2 ST6GALNAC5 TERF2IP TRIM29 WNT11
Column: EMS117977-supplement-Supplementary_Data2.xlsx-6235_preselected_GeneSets-Unnamed_1011
Caption: run the final BubbleMap analysis, we used a total of 24 selected gene sets (**Supplementary Data 2**)

Genes (29): ABCD2 ADGRA3 ASB2 ATP6V1A BCAT2 CASP3 CDC40 CDH1 GK KCNQ5 LRRC56 MTHFD1 MYOC NDUFC2-KCTD14 NTMT1 PAK3 PCF11 PIM2 PINK1 PML POLR3E PPARD PRMT1 RBBP7 SNF8 SYP WNT16 ZNF106 ZSWIM2
Column: EMS117977-supplement-Supplementary_Data2.xlsx-6235_preselected_GeneSets-Unnamed_1012
Caption: run the final BubbleMap analysis, we used a total of 24 selected gene sets (**Supplementary Data 2**)

Genes (29): ARAP1 CCL4 COL5A2 CRTC2 DCLRE1A GJA9 GLYAT GPAM HBP1 JAK1 KPNA3 LPIN1 MAB21L1 MAP3K15 MMP23B OLFM2 OSM PPP1CB PTPRH RALGPS1 RFTN1 SAA1 SCAP SRSF1 SSBP1 UBXN1 USP3 WNT2 ZFP57
Column: EMS117977-supplement-Supplementary_Data2.xlsx-6235_preselected_GeneSets-Unnamed_1013
Caption: run the final BubbleMap analysis, we used a total of 24 selected gene sets (**Supplementary Data 2**)

Genes (27): ATP6V0D2 CATSPERT CCL13 CTNS DEPDC4 GAPVD1 IL15 INHBB KIF1B LGALS3 LZTS2 MGAT3 MRTO4 NABP1 NIPAL2 PAK3 PLXNC1 POLR2K PROK2 PSMC3 RPP30 SLC12A6 SLC31A2 SUPT3H SWAP70 USP47 WNT2B
Column: EMS117977-supplement-Supplementary_Data2.xlsx-6235_preselected_GeneSets-Unnamed_1014
Caption: run the final BubbleMap analysis, we used a total of 24 selected gene sets (**Supplementary Data 2**)

Genes (27): ANKMY1 BMP4 C14orf119 CACNA1D CDH16 CLCN4 COL1A1 DACT1 FGF9 MAGI2 MRPL28 MRS2 NNT NSMCE1 NTNG2 NUDT13 OAS2 RAPH1 RASGRP2 SRSF2 TCERG1L TCP11L2 THY1 TLR5 USP5 WDR41 WNT3
Column: EMS117977-supplement-Supplementary_Data2.xlsx-6235_preselected_GeneSets-Unnamed_1015
Caption: run the final BubbleMap analysis, we used a total of 24 selected gene sets (**Supplementary Data 2**)

Genes (29): APOA1 AXIN1 C1QL3 CACNA1A CBX8 CNDP2 CRYGC DDX59 DTNA EFHB ELF4 FBXW7 FUNDC2 HELZ2 HTR7 LRBA NFS1 NRGN PRELP PTX3 RAPGEF2 RIN1 SERPINE2 SYBU TCIM TPP2 TSPO WNT3A ZFYVE9
Column: EMS117977-supplement-Supplementary_Data2.xlsx-6235_preselected_GeneSets-Unnamed_1016
Caption: run the final BubbleMap analysis, we used a total of 24 selected gene sets (**Supplementary Data 2**)

Genes (27): AP1G1 BAG1 CAMK2A CAST CAVIN2 CFAP74 CHCHD7 CLDN23 CRYGB DGUOK ENO3 FGFBP1 GJA1 GNAL IL18R1 LMO4 LNPEP LXN MS4A10 NPPA PCF11 QTRT2 RBPMS SMO STC1 VDAC3 WNT4
Column: EMS117977-supplement-Supplementary_Data2.xlsx-6235_preselected_GeneSets-Unnamed_1017
Caption: run the final BubbleMap analysis, we used a total of 24 selected gene sets (**Supplementary Data 2**)

Paper: PMC7610367 (part 37 of 42)
